Source: Rummagene, which extracts columns of genes from supplementary tables. Genes are given as human symbols even where the study used another organism, and not in the table's order.

Genes (5): CHEK2, NUP54, CEBPZ, ACTB, PHB1
Column: v1.xml-Table_1-Gene_symbol

Paper: PMC7251637
